Paper: PMC2716085
Gene lists read by software from the paper's tables and supplementary files (Rummagene). Names were converted to human gene symbols, whatever the organism studied; row order is not kept.

Column: v1.xml-Table_3-Unnamed_0
Genes (29): HIPK2 CLCA2 GADD45G FJX1 MAN2B2 PKP2 MDM4 SDCBP MECOM TM4SF1 BNIP3 CYP26A1 S100A9 KRT1 INHBB SYNPO2 RUNX1 TNS3 IGSF1 ASS1 TP63 TBC1D19 ITGA2 DSP S100A8 BHLHE41 DMD PDE4B BHLHE40
